Paper: PMC11908180 (part 1 of 4)
Gene lists read by software from the paper's tables and supplementary files (Rummagene). Names were converted to human gene symbols, whatever the organism studied; row order is not kept.

Column: nihpp-2025.03.04.641400v1.nxml-Table_1-Gene_Etiology_modeled
Genes (14): CDKL5, CHD8, CNTNAP2, EN2, FMR1, MECP2, NLGN3, OXTR, SGSH, SHANK3, SYN2, TREM2, TSC2, UBE3A

Column: media-4.xlsx-pathways-adaptive_immune_system
Genes (755): ACTR10, ACTR1A, ACTR1B, AHCYL1, AKT1, AKT2, AKT3, ANAPC1, ANAPC10, ANAPC11, ANAPC13, ANAPC2, ANAPC4, ANAPC5, ANAPC7, AP1B1, AP1G1, AP1M1, AP1M2, AP1S1, AP1S2, AP1S3, AP2A1, AP2A2, AP2B1, AP2M1, AP2S1, AREL1, ARF1, ARIH2, ASB1, ASB10, ASB11, ASB12, ASB13, ASB14, ASB15, ASB16, ASB17, ASB18, ASB2, ASB3, ASB4, ASB5, ASB6, ASB7, ASB8, ASB9, ATG7, B2M, BCAP31, BCL10, BLK, BLMH, BLNK, BTBD1, BTBD6, BTK, BTLA, BTN1A1, BTN2A1, BTN2A2, BTN3A1, BTN3A2, BTN3A3, BTNL2, BTNL8, BTNL9, BTRC, C3, CALM1, CALR, CANX, CAPZA1, CAPZA2, CAPZA3, CAPZB, CARD11, CBLB, CBLL2, CCNF, CD101, CD14, CD160, CD19, CD1A, CD1B, CD1C, CD1D, CD200, CD200R1, CD207, CD209, CD22, CD226, CD247, CD274, CD28, CD300A, CD300C, CD300E, CD300LB, CD300LD, CD300LF, CD300LG, CD33, CD34, CD36, CD3D, CD3E, CD3G, CD4, CD40, CD40LG, CD74, CD79A, CD79B, CD80, CD81, CD86, CD8A, CD8B, CD96, CD99, CDC16, CDC20, CDC23, CDC26, CDC27, CDC34, CDC42, CDH1, CENPE, CHUK, CLEC2B, CLEC2D, CLEC4G, CLTA, CLTC, COL17A1, COL1A1, COL1A2, COL2A1, COL3A1, COLEC12, CRTAM, CSK, CTLA4, CTSA, CTSB, CTSC, CTSD, CTSE, CTSF, CTSH, CTSK, CTSL, CTSO, CTSS, CTSV, CUL1, CUL2, CUL3, CUL5, CUL7, CXADR, CYBA, CYBB, DAPP1, DCAF1, DCTN1, DCTN2, DCTN3, DCTN4, DCTN5, DCTN6, DET1, DNM1, DNM2, DNM3, DTX3L, DYNC1H1, DYNC1I1, DYNC1I2, DYNC1LI1, DYNC1LI2, DYNLL1, DYNLL2, DZIP3, ELOB, ELOC, ENAH, ERAP1, ERAP2, EVL, FBXL12, FBXL13, FBXL14, FBXL15, FBXL16, FBXL18, FBXL19, FBXL20, FBXL22, FBXL3, FBXL4, FBXL5, FBXL7, FBXL8, FBXO10, FBXO11, FBXO15, FBXO17, FBXO2, FBXO21, FBXO22, FBXO27, FBXO30, FBXO31, FBXO32, FBXO4, FBXO40, FBXO41, FBXO44, FBXO6, FBXO7, FBXO9, FBXW10, FBXW11, FBXW12, FBXW2, FBXW4, FBXW5, FBXW7, FBXW8, FBXW9, FCGR1A, FCGR2B, FCGR3A, FGA, FGB, FGG, FKBP1A, FYB1, FYN, FZR1, GAN, GLMN, GRAP2, GRB2, HACE1, HCST, HECTD1, HECTD2, HECTD3, HECW2, HERC1, HERC2, HERC3, HERC4, HERC5, HERC6, HLA-A, HLA-B, HLA-C, HLA-DMA, HLA-DMB, HLA-DOA, HLA-DOB, HLA-DPA1, HLA-DPB1, HLA-DQA1, HLA-DQA2, HLA-DQB2, HLA-DRA, HLA-DRB1, HLA-DRB5, HLA-E, HLA-F, HLA-G, HMGB1, HRAS, HSPA5, HUWE1, ICAM1, ICAM2, ICAM3, ICAM5, ICOS, ICOSLG, IFI30, IFITM1, IKBKB, IKBKG, INPP5D, ITCH, ITGA4, ITGAL, ITGAV, ITGB1, ITGB2, ITGB5, ITGB7, ITK, ITPR1, ITPR2, ITPR3, JAML, KBTBD13, KBTBD6, KBTBD7, KBTBD8, KCTD6, KCTD7, KEAP1, KIF11, KIF15, KIF18A, KIF20A, KIF22, KIF23, KIF26A, KIF2A, KIF2B, KIF2C, KIF3A, KIF3B, KIF3C, KIF4A, KIF4B, KIF5A, KIF5B, KIFAP3, KIR2DL1, KIR2DL3, KIR2DL4, KIR3DL1, KIR3DL2, KLC1, KLC2, KLC3, KLC4, KLHL11, KLHL13, KLHL2, KLHL20, KLHL21, KLHL22, KLHL25, KLHL3, KLHL41, KLHL42, KLHL5, KLHL9, KLRB1, KLRC1, KLRD1, KLRF1, KLRG1, KLRK1, KRAS, LAG3, LAIR1, LAIR2, LAT, LCK, LCP2, LGMN, LILRA1, LILRA2, LILRA4, LILRA5, LILRA6, LILRB1, LILRB2, LILRB3, LILRB4, LILRB5, LMO7, LNPEP, LNX1, LOC102723407, LONRF1, LRR1, LRRC41, LRSAM1, LTN1, LY96, LYN, MADCAM1, MALT1, MAP3K14, MAP3K7, MAP3K8, MAPKAP1, MEX3C, MGRN1, MIB2, MICB, MKRN1, MLST8, MRC1, MRC2, MTOR, MYD88, MYLIP, NCF1, NCF2, NCF4, NCK1, NCR1, NCR2, NCR3, NCR3LG1, NECTIN2, NEDD4, NEDD4L, NFATC1, NFATC2, NFATC3, NFKB1, NFKBIA, NFKBIB, NFKBIE, NPDC1, NPEPPS, NRAS, ORAI1, ORAI2, OSBPL1A, OSCAR, PAG1, PAK1, PAK2, PAK3, PDCD1, PDCD1LG2, PDIA3, PDPK1, PIANP, PIK3AP1, PIK3CA, PIK3CB, PIK3CD, PIK3R1, PIK3R2, PIK3R3, PILRA, PILRB, PJA1, PJA2, PLCG1, PLCG2, PPIA, PPL, PPP2CA, PPP2CB, PPP2R1A, PPP2R1B, PPP2R5A, PPP2R5B, PPP2R5C, PPP2R5D, PPP2R5E, PPP3CA, PPP3CB, PPP3R1, PRKACA, PRKACB, PRKACG, PRKCB, PRKCQ, PRKG1, PRKN, PRR5, PSMA1, PSMA2, PSMA3, PSMA4, PSMA5, PSMA6, PSMA7, PSMA8, PSMB1, PSMB10, PSMB11, PSMB2, PSMB3, PSMB4, PSMB5, PSMB6, PSMB7, PSMB8, PSMB9, PSMC1, PSMC2, PSMC3, PSMC4, PSMC5, PSMC6, PSMD1, PSMD10, PSMD11, PSMD12, PSMD13, PSMD14, PSMD2, PSMD3, PSMD4, PSMD5, PSMD6, PSMD7, PSMD8, PSMD9, PSME1, PSME2, PSME3, PSME4, PSMF1, PTEN, PTPN11, PTPN22, PTPN6, PTPRC, PTPRJ, PVR, RAB7A, RAC1, RACGAP1, RAET1E, RAF1, RAP1A, RAP1B, RAP1GAP, RAP1GAP2, RAPGEF3, RAPGEF4, RASGRP1, RASGRP2, RASGRP3, RBBP6, RBCK1, RBX1, RCHY1, REL, RELA, RICTOR, RILP, RIPK2, RLIM, RNF111, RNF114, RNF115, RNF123, RNF126, RNF130, RNF138, RNF14, RNF144B, RNF182, RNF19A, RNF19B, RNF213, RNF217, RNF220, RNF25, RNF34, RNF4, RNF41, RNF6, RNF7, RPS27A, S100A1, S100A8, S100A9, SAR1B, SEC13, SEC22B, SEC23A, SEC24A, SEC24B, SEC24C, SEC24D, SEC31A, SEC61A1, SEC61A2, SEC61B, SEC61G, SELL, SEM1, SFTPD, SH2D1A, SH2D1B, SH3GL2, SH3KBP1, SH3RF1, SIAH1, SIAH2, SIGLEC1, SIGLEC10, SIGLEC11, SIGLEC12, SIGLEC5, SIGLEC6, SIGLEC7, SIGLEC8, SIGLEC9, SIPA1, SKP1, SKP2, SLAMF6, SLAMF7, SMURF1, SMURF2, SNAP23, SOCS1, SOCS3, SOS1, SPSB1, SPSB2, SPSB4, SPTBN2, SRC, STIM1, STUB1, STX4, SYK, TAB2, TAP1, TAP2, TAPBP, THEM4, THOP1, TIRAP, TLR1, TLR2, TLR4, TLR6, TNFRSF14, TPP2, TRAF6, TRAF7, TRAIP, TRAT1, TREM1, TREM2, TREML1, TREML2, TREML4, TRIB3, TRIM11, TRIM21, TRIM32, TRIM36, TRIM37, TRIM39, TRIM4, TRIM41, TRIM50, TRIM63, TRIM69, TRIM71, TRIM9, TRIP12, TRPC1, TUBA1A, TUBA1B, TUBA1C, TUBA3C, TUBA3D, TUBA3E, TUBA4A, TUBA4B, TUBA8, TUBAL3, TUBB1, TUBB2A, TUBB2B, TUBB3, TUBB4A, TUBB4B, TUBB6, TUBB8, TUBB8B, TYROBP, UBA1, UBA3, UBA5, UBA52, UBA6, UBA7, UBAC1, UBB, UBC, UBE2A, UBE2B, UBE2C, UBE2D1, UBE2D2, UBE2D3, UBE2D4, UBE2E1, UBE2E2, UBE2E3, UBE2F, UBE2G1, UBE2G2, UBE2H, UBE2J1, UBE2J2, UBE2K, UBE2L3, UBE2L6, UBE2M, UBE2N, UBE2O, UBE2Q1, UBE2Q2, UBE2R2, UBE2S, UBE2U, UBE2V1, UBE2V2, UBE2W, UBE2Z, UBE3A, UBE3B, UBE3C, UBE3D, UBE4A, UBOX5, UBR1, UBR2, UBR4, UFL1, ULBP1, ULBP3, UNKL, VAMP3, VAMP8, VASP, VAV1, VCAM1, VHL, WAS, WSB1, WWP1, XDH, YES1, YWHAB, YWHAZ, ZAP70, ZBTB16, ZNRF1, ZNRF2

Column: media-4.xlsx-pathways-chromatin_organization
Genes (263): ACTB, ACTL6A, ACTL6B, AEBP2, ARID1A, ARID1B, ARID2, ARID4A, ARID4B, ARID5B, ASH1L, ASH2L, ATF2, ATF7IP, ATXN7, ATXN7L3, BRD1, BRD8, BRMS1, BRPF1, BRPF3, BRWD1, CARM1, CCND1, CDK4, CHD3, CHD4, CLOCK, COPRS, CREBBP, DMAP1, DNMT3A, DOT1L, DPY30, DR1, EED, EHMT1, EHMT2, ELP1, ELP2, ELP3, ELP4, ELP5, ELP6, ENY2, EP300, EP400, EPC1, EZH2, GATAD2A, GATAD2B, GPS2, H2AC1, H2AC11, H2AC12, H2AC13, H2AC14, H2AC16, H2AC18, H2AC19, H2AC20, H2AC21, H2AC25, H2AC4, H2AC6, H2AC8, H2AJ, H2AX, H2AZ1, H2AZ2, H2BC1, H2BC10, H2BC11, H2BC12, H2BC13, H2BC14, H2BC15, H2BC17, H2BC18, H2BC21, H2BC26, H2BC3, H2BC4, H2BC5, H2BC6, H2BC7, H2BC8, H2BC9, H3C1, H3C10, H3C11, H3C12, H3C13, H3C6, H3C7, H3C8, H4C1, H4C11, H4C12, H4C13, H4C14, H4C15, H4C2, H4C3, H4C4, H4C5, H4C6, H4C8, H4C9, HAT1, HCFC1, HDAC1, HDAC10, HDAC2, HDAC3, HDAC8, HMG20B, ING3, ING4, ING5, JADE1, JADE2, JADE3, JAK2, JMJD6, KANSL1, KANSL2, KANSL3, KAT14, KAT2A, KAT2B, KAT5, KAT6A, KAT6B, KAT7, KAT8, KDM1A, KDM1B, KDM2A, KDM2B, KDM3A, KDM3B, KDM4A, KDM4B, KDM4C, KDM4D, KDM5A, KDM5B, KDM5C, KDM5D, KDM6A, KDM6B, KDM7A, KMT2A, KMT2B, KMT2C, KMT2D, KMT2E, KMT5A, KMT5B, KMT5C, MBD3, MBIP, MCRS1, MEAF6, MECOM, MORF4L1, MORF4L2, MRGBP, MSL1, MSL2, MSL3, MTA1, MTA2, MTA3, NCOA1, NCOA2, NCOR1, NCOR2, NFKB1, NFKB2, NSD1, NSD2, NSD3, OGT, PADI1, PADI2, PADI3, PADI4, PADI6, PAX3, PBRM1, PHF2, PHF20, PHF21A, PHF8, PRDM16, PRDM9, PRMT1, PRMT3, PRMT5, PRMT6, PRMT7, RBBP4, RBBP5, RBBP7, RCOR1, RELA, REST, RIOX2, RPS2, RUVBL1, RUVBL2, SAP130, SAP18, SAP30, SAP30L, SETD1A, SETD1B, SETD2, SETD3, SETD6, SETD7, SETDB1, SETDB2, SGF29, SMARCA2, SMARCA4, SMARCB1, SMARCC1, SMARCC2, SMARCD1, SMARCD2, SMARCD3, SMARCE1, SMYD2, SMYD3, SUDS3, SUPT20H, SUPT3H, SUPT7L, SUV39H1, SUV39H2, SUZ12, TADA1, TADA2B, TADA3, TAF10, TAF12, TAF5L, TAF6L, TAF9, TBL1X, TBL1XR1, TRRAP, USP22, UTY, VPS72, WDR5, WDR77, YEATS2, YEATS4, ZZZ3

Column: media-4.xlsx-pathways-cytokine_signaling_in_immune_system
Genes (694): AAAS, ABCE1, ABL2, ADAM17, ADAR, AGER, AIP, AKT1, AKT2, AKT3, ALOX15, ALOX5, ANXA1, ANXA2, APP, ARF1, ARIH1, ATF1, ATF2, B2M, BATF, BCL2, BCL2L1, BCL2L11, BCL6, BIRC2, BIRC3, BIRC5, BLNK, BOLA2B, BRWD1, BST2, BTRC, CA1, CAMK2A, CAMK2B, CAMK2D, CAMK2G, CANX, CAPZA1, CASP1, CASP3, CBL, CCL11, CCL19, CCL2, CCL20, CCL22, CCL3, CCL3L1, CCL4, CCL5, CCND1, CCR1, CCR2, CCR5, CD27, CD36, CD4, CD40, CD40LG, CD44, CD70, CD80, CD86, CDC42, CDKN1A, CDKN1B, CEBPD, CFL1, CHUK, CIITA, CISH, CLCF1, CNN2, CNTF, CNTFR, COL1A2, CREB1, CRK, CRKL, CRLF1, CRLF2, CSF1, CSF1R, CSF2, CSF2RA, CSF2RB, CSF3, CSF3R, CSH1, CSK, CTF1, CTSG, CUL1, CUL5, CXCL1, CXCL10, CXCL2, CXCL8, DUSP3, DUSP4, DUSP6, DUSP7, EBI3, EDA, EDA2R, EDAR, EDARADD, EGR1, EIF2AK2, EIF4A1, EIF4A2, EIF4A3, EIF4E, EIF4E2, EIF4E3, EIF4G1, EIF4G2, EIF4G3, ELK1, ELOB, ELOC, F13A1, FASLG, FBXW11, FCER2, FCGR1A, FGF2, FLNA, FLNB, FLT3, FLT3LG, FN1, FOS, FOXO1, FOXO3, FPR1, FSCN1, FYN, GAB2, GATA3, GBP1, GBP2, GBP3, GBP4, GBP5, GBP6, GBP7, GH1, GH2, GHR, GRAP2, GRB10, GRB2, GSDMD, GSTA2, GSTO1, H3C1, H3C10, H3C11, H3C12, H3C13, H3C6, H3C7, H3C8, HAVCR2, HCK, HERC5, HFE, HGF, HIF1A, HLA-A, HLA-B, HLA-C, HLA-DPA1, HLA-DPB1, HLA-DQA1, HLA-DQA2, HLA-DQB1, HLA-DQB2, HLA-DRA, HLA-DRB1, HLA-DRB5, HLA-E, HLA-F, HLA-G, HMGB1, HMOX1, HNRNPA2B1, HNRNPDL, HNRNPF, HRAS, HSP90AA1, HSP90B1, HSPA8, HSPA9, ICAM1, IFI27, IFI30, IFI35, IFI6, IFIT1, IFIT2, IFIT3, IFIT5, IFITM1, IFITM2, IFITM3, IFNA1, IFNA5, IFNA6, IFNAR1, IFNAR2, IFNB1, IFNG, IFNGR1, IFNGR2, IFNL1, IFNL2, IFNL3, IFNLR1, IKBKB, IKBKG, IL10, IL10RA, IL10RB, IL11, IL11RA, IL12A, IL12B, IL12RB1, IL12RB2, IL13, IL13RA1, IL13RA2, IL15, IL15RA, IL16, IL17A, IL17C, IL17F, IL17RA, IL17RB, IL17RC, IL17RE, IL18, IL18BP, IL18R1, IL18RAP, IL19, IL1A, IL1B, IL1R1, IL1R2, IL1RAP, IL1RAPL1, IL1RN, IL2, IL20, IL20RA, IL20RB, IL21, IL21R, IL22, IL22RA1, IL22RA2, IL23A, IL23R, IL24, IL25, IL26, IL27, IL27RA, IL2RA, IL2RB, IL2RG, IL3, IL31, IL31RA, IL32, IL33, IL33R, IL34, IL36A, IL36B, IL36G, IL36R, IL36RN, IL37, IL38, IL3RA, IL4, IL4R, IL5, IL5RA, IL6, IL6R, IL6ST, IL7, IL7R, IL9, IL9R, INPP5D, INPPL1, IP6K2, IRAK1, IRAK2, IRAK3, IRAK4, IRF1, IRF2, IRF3, IRF4, IRF5, IRF6, IRF7, IRF8, IRF9, IRS1, IRS2, ISG15, ISG20, ITGAM, ITGAX, ITGB1, ITGB2, JAK1, JAK2, JAK3, JUN, JUNB, KPNA1, KPNA2, KPNA3, KPNA4, KPNA5, KPNA7, KPNB1, KRAS, LAMA5, LBP, LCK, LCN2, LCP1, LGALS9, LIF, LIFR, LMNB1, LTA, LTB, LTBR, LYN, MAOA, MAP2K1, MAP2K3, MAP2K4, MAP2K6, MAP2K7, MAP3K14, MAP3K3, MAP3K7, MAP3K8, MAPK1, MAPK10, MAPK11, MAPK14, MAPK3, MAPK7, MAPK8, MAPK9, MAPKAPK2, MAPKAPK3, MCL1, MEF2A, MEF2C, MID1, MIF, MMP1, MMP2, MMP3, MMP9, MSN, MT2A, MTAP, MUC1, MX1, MX2, MYC, MYD88, NANOG, NCAM1, NDC1, NDN, NEDD4, NFKB1, NFKB2, NFKBIA, NFKBIB, NKIRAS1, NKIRAS2, NOD1, NOD2, NOS2, NRAS, NUP107, NUP133, NUP153, NUP155, NUP160, NUP188, NUP205, NUP210, NUP214, NUP35, NUP37, NUP42, NUP43, NUP50, NUP54, NUP58, NUP62, NUP85, NUP88, NUP93, NUP98, OAS1, OAS2, OAS3, OASL, OPRD1, OPRM1, OSM, OSMR, P4HB, PAK2, PDCD4, PDE12, PELI1, PELI2, PELI3, PIAS1, PIK3CA, PIK3CB, PIK3CD, PIK3R1, PIK3R2, PIK3R3, PIM1, PIN1, PITPNA, PLCG1, PML, POM121, POM121C, POMC, POU2F1, PPIA, PPM1B, PPP2CA, PPP2CB, PPP2R1A, PPP2R1B, PPP2R5D, PRKACA, PRKCD, PRL, PRLR, PRTN3, PSMA1, PSMA2, PSMA3, PSMA4, PSMA5, PSMA6, PSMA7, PSMA8, PSMB1, PSMB10, PSMB11, PSMB2, PSMB3, PSMB4, PSMB5, PSMB6, PSMB7, PSMB8, PSMB9, PSMC1, PSMC2, PSMC3, PSMC4, PSMC5, PSMC6, PSMD1, PSMD10, PSMD11, PSMD12, PSMD13, PSMD14, PSMD2, PSMD3, PSMD4, PSMD5, PSMD6, PSMD7, PSMD8, PSMD9, PSME1, PSME2, PSME3, PSME4, PSMF1, PTAFR, PTGS2, PTK2B, PTPN1, PTPN11, PTPN12, PTPN13, PTPN14, PTPN18, PTPN2, PTPN20, PTPN23, PTPN4, PTPN5, PTPN6, PTPN7, PTPN9, PTPRJ, PTPRZ1, RAE1, RAG1, RAG2, RALA, RANBP2, RAP1B, RAPGEF1, RBX1, RELA, RELB, RHOU, RIGI, RIPK2, RNASEL, RNF7, RORA, RORC, RPLP0, RPS27A, RPS6KA1, RPS6KA2, RPS6KA3, RPS6KA5, RSAD2, S100A12, S100B, S1PR1, SAA1, SAMHD1, SDC1, SEC13, SEH1L, SEM1, SERPINB2, SH2B1, SH2B3, SHC1, SIGIRR, SKP1, SLA, SLA2, SMAD3, SMARCA4, SNAP25, SNRPA1, SOCS1, SOCS2, SOCS3, SOCS5, SOCS6, SOD1, SOD2, SOS1, SOS2, SOX2, SP100, SQSTM1, STAT1, STAT2, STAT3, STAT4, STAT5A, STAT5B, STAT6, STX1A, STX3, STX4, STXBP2, SUMO1, SYK, TAB1, TAB2, TAB3, TALDO1, TBK1, TCP1, TEC, TGFB1, TIMP1, TNF, TNFRSF11A, TNFRSF11B, TNFRSF12A, TNFRSF13B, TNFRSF13C, TNFRSF14, TNFRSF17, TNFRSF18, TNFRSF1A, TNFRSF1B, TNFRSF25, TNFRSF4, TNFRSF8, TNFRSF9, TNFSF11, TNFSF12, TNFSF13, TNFSF13B, TNFSF14, TNFSF15, TNFSF18, TNFSF4, TNFSF8, TNFSF9, TNIP2, TOLLIP, TP53, TPR, TRAF2, TRAF3, TRAF6, TRIM10, TRIM14, TRIM17, TRIM2, TRIM21, TRIM22, TRIM25, TRIM26, TRIM29, TRIM3, TRIM31, TRIM34, TRIM35, TRIM38, TRIM45, TRIM46, TRIM48, TRIM5, TRIM6, TRIM62, TRIM68, TRIM8, TSLP, TWIST1, TXLNA, TYK2, UBA3, UBA52, UBA7, UBB, UBC, UBE2D1, UBE2D2, UBE2D3, UBE2E1, UBE2L6, UBE2M, UBE2N, UBE2V1, USP18, VAMP2, VAMP7, VAV1, VCAM1, VEGFA, VIM, VRK3, XAF1, YES1, YWHAZ, ZEB1

Column: media-4.xlsx-pathways-gene_expression_transcription
Genes (1492): AAAS, ABCA6, ABL1, ACTB, ACTL6A, ACTL6B, AEBP2, AFF4, AGO1, AGO2, AGO3, AGO4, AGRP, AIFM2, AKT1, AKT2, AKT3, ALYREF, ANAPC1, ANAPC10, ANAPC11, ANAPC15, ANAPC16, ANAPC2, ANAPC4, ANAPC5, ANAPC7, ANG, APAF1, APOE, AR, ARID1A, ARID1B, ARID2, ARID3A, ARID4B, ASH2L, ASZ1, ATAD2, ATF2, ATM, ATP1B4, ATR, ATRIP, ATXN3, AURKA, AURKB, AUTS2, AXIN1, BANP, BARD1, BAX, BAZ1B, BAZ2A, BBC3, BCDIN3D, BCL2L11, BCL2L14, BCL6, BDNF, BDP1, BGLAP, BID, BIRC5, BLK, BLM, BMI1, BMP2, BNIP3L, BRCA1, BRD1, BRD2, BRD7, BRF1, BRF2, BRIP1, BRPF1, BRPF3, BTG1, BTG2, CALM1, CAMK2A, CAMK2B, CAMK2D, CAMK2G, CAMK4, CARM1, CASC3, CASP1, CASP10, CASP2, CASP6, CAT, CAV1, CAVIN1, CBFB, CBX2, CBX3, CBX4, CBX5, CBX6, CBX8, CCN2, CCNA1, CCNA2, CCNB1, CCNC, CCND1, CCND2, CCND3, CCNE1, CCNE2, CCNG1, CCNG2, CCNH, CCNK, CCNT1, CCNT2, CDC16, CDC23, CDC25C, CDC26, CDC27, CDC40, CDC7, CDC73, CDK1, CDK12, CDK13, CDK2, CDK4, CDK5, CDK5R1, CDK6, CDK7, CDK8, CDK9, CDKN1A, CDKN1B, CDKN2A, CDKN2B, CEBPB, CGA, CGB3, CGB5, CGB8, CHD3, CHD4, CHEK1, CHEK2, CHM, CHTOP, CITED1, CITED2, CITED4, CLDN5, CLP1, CNOT1, CNOT10, CNOT11, CNOT12, CNOT2, CNOT3, CNOT4, CNOT6, CNOT6L, CNOT7, CNOT8, CNOT9, COL1A1, COX11, COX14, COX16, COX18, COX19, COX20, COX4I1, COX5A, COX5B, COX6A1, COX6B1, COX6C, COX7A2L, COX7B, COX7C, COX8A, COXFA4, CPAP, CPSF1, CPSF2, CPSF3, CPSF4, CPSF7, CR1, CRADD, CRCP, CREB1, CREBBP, CRH, CSF1R, CSF2, CSNK2A1, CSNK2A2, CSNK2B, CSTF1, CSTF2, CSTF2T, CSTF3, CTDP1, CTLA4, CTNNB1, CTR9, CTSK, CTSL, CTSV, CUL1, CYCS, DAXX, DDB2, DDIT3, DDIT4, DDX21, DDX39A, DDX39B, DDX4, DEK, DGCR8, DHX38, DICER1, DLL1, DLX5, DLX6, DNA2, DNMT1, DNMT3A, DNMT3B, DNMT3L, DPY30, DROSHA, DYRK2, E2F1, E2F4, E2F5, E2F6, E2F7, E2F8, EAF1, EAF2, EED, EGFR, EHMT1, EHMT2, EIF4A3, ELAC2, ELF1, ELF2, ELL, ELL2, ELL3, ELOA, ELOA2, ELOB, ELOC, EP300, EPC1, ERBB2, ERCC2, ERCC3, ERCC6, ESR1, ESR2, ESRRA, ESRRB, ESRRG, EXO1, EZH2, FANCC, FANCD2, FANCI, FAS, FASLG, FBXO32, FBXW7, FIP1L1, FKBP5, FKBP6, FOS, FOXG1, FOXO1, FOXO3, FOXO4, FOXO6, FOXP3, FYTTD1, FZR1, G6PC1, G6PD, GAD1, GAD2, GADD45A, GAMT, GATA1, GATA2, GATA3, GATA4, GATAD2A, GATAD2B, GCK, GLI2, GLI3, GLS, GLS2, GP1BA, GPAM, GPI, GPRIN1, GPS2, GPX2, GRIA2, GRIN2A, GRIN2B, GSK3B, GSR, GTF2A1, GTF2A2, GTF2B, GTF2E1, GTF2E2, GTF2F1, GTF2F2, GTF2H1, GTF2H2, GTF2H3, GTF2H4, GTF2H5, GTF3A, GTF3C1, GTF3C2, GTF3C3, GTF3C4, GTF3C5, GTF3C6, H2AC14, H2AC18, H2AC19, H2AC20, H2AC4, H2AC6, H2AC8, H2AJ, H2AX, H2AZ1, H2AZ2, H2BC1, H2BC10, H2BC11, H2BC12, H2BC13, H2BC14, H2BC15, H2BC17, H2BC21, H2BC26, H2BC3, H2BC4, H2BC5, H2BC6, H2BC7, H2BC8, H2BC9, H3-3A, H3-3B, H3C1, H3C10, H3C11, H3C12, H3C13, H3C6, H3C7, H3C8, H4C1, H4C11, H4C12, H4C13, H4C14, H4C15, H4C2, H4C3, H4C4, H4C5, H4C6, H4C8, H4C9, HAND2, HDAC1, HDAC10, HDAC11, HDAC2, HDAC3, HDAC4, HDAC5, HDAC6, HDAC7, HDAC8, HDAC9, HENMT1, HES1, HEY1, HEY2, HIPK1, HIPK2, HIVEP3, HNF4A, HNF4G, HSP90AA1, HSPD1, HTT, HUS1, ICE1, ICE2, IFNG, IGFBP1, IGFBP3, IHH, IL2, IL2RA, IL3, IL6, ING2, ING5, INS, INTS1, INTS10, INTS11, INTS12, INTS13, INTS14, INTS2, INTS3, INTS4, INTS5, INTS6, INTS7, INTS8, INTS9, IPO8, IRAK1, ITCH, ITGA2B, ITGA4, ITGA5, ITGAL, ITGBL1, IWS1, JAG1, JARID2, JMY, JUN, JUNB, KAT2A, KAT2B, KAT5, KAT6A, KCTD1, KCTD15, KCTD6, KDM5B, KIT, KLF4, KMT2A, KMT2B, KMT2C, KMT2D, KMT2E, KMT5A, KRABD3, KRABD4, KRABD5, KRAS, L3MBTL1, L3MBTL2, LAMTOR1, LAMTOR2, LAMTOR3, LAMTOR4, LAMTOR5, LBR, LDB1, LEF1, LEO1, LGALS3, LIFR, LMO1, LMO2, LRPPRC, LSM10, LSM11, LUZP4, MAEL, MAF, MAGOH, MAGOHB, MAML1, MAML2, MAML3, MAMLD1, MAP2K6, MAPK1, MAPK11, MAPK14, MAPK3, MAPKAP1, MAPKAPK5, MAX, MBD2, MBD3, MDC1, MDM2, MDM4, MEAF6, MECP2, MED1, MED10, MED12, MED13, MED14, MED15, MED16, MED17, MED20, MED23, MED24, MED25, MED26, MED27, MED30, MED31, MED4, MED6, MED7, MED8, MEF2C, MEN1, MET, MGA, MLH1, MLLT1, MLLT3, MLST8, MMP13, MNAT1, MOBP, MOV10, MOV10L1, MRE11, MSH2, MSTN, MSX2, MT-CO1, MT-CO2, MT-CO3, MTA1, MTA2, MTA3, MTERF1, MTF2, MTOR, MYB, MYBBP1A, MYBL1, MYBL2, MYC, MYL9, MYO1C, NABP1, NABP2, NBN, NCBP1, NCBP2, NCOR1, NCOR2, NDC1, NDRG1, NEDD4L, NELFA, NELFB, NELFCD, NELFE, NFATC2, NFE2, NFIA, NFIB, NFIC, NFIX, NFKB1, NFYA, NFYB, NFYC, NKX2-5, NKX3-2, NLRC4, NOC2L, NOP2, NOTCH1, NOTCH2, NOTCH3, NOTCH4, NPM1, NPPA, NPY, NR0B1, NR0B2, NR1D1, NR1D2, NR1H2, NR1H3, NR1H4, NR1I2, NR1I3, NR2C1, NR2C2, NR2C2AP, NR2E1, NR2E3, NR2F1, NR2F6, NR3C1, NR3C2, NR4A1, NR4A2, NR4A3, NR5A1, NR5A2, NR6A1, NRBF2, NRBP1, NUAK1, NUDT21, NUP107, NUP133, NUP153, NUP155, NUP160, NUP188, NUP205, NUP210, NUP214, NUP35, NUP37, NUP42, NUP43, NUP50, NUP54, NUP58, NUP62, NUP85, NUP88, NUP93, NUP98, OCLN, OPRK1, OPRM1, PABPN1, PAF1, PAPOLA, PARP1, PAX5, PBRM1, PCBP4, PCF11, PCGF2, PCGF5, PCGF6, PCK1, PCNA, PDPK1, PERP, PF4, PGR, PHAX, PHC1, PHC2, PHC3, PHF1, PHF19, PHF20, PIDD1, PIN1, PINK1, PIP4K2A, PIP4K2B, PIP4K2C, PIP4P1, PITX2, PIWIL1, PIWIL2, PIWIL4, PLAGL1, PLD6, PLK2, PLK3, PLXNA4, PMAIP1, PML, PMS2, POLDIP3, POLR1A, POLR1B, POLR1C, POLR1D, POLR1E, POLR1F, POLR1G, POLR1H, POLR2A, POLR2B, POLR2C, POLR2D, POLR2E, POLR2F, POLR2G, POLR2H, POLR2I, POLR2J, POLR2K, POLR2L, POLR3A, POLR3B, POLR3C, POLR3D, POLR3E, POLR3F, POLR3G, POLR3GL, POLR3H, POLR3K, POLRMT, POM121, POM121C, POMC, POU2F1, POU2F2, POU4F1, POU4F2, PPARA, PPARD, PPARG, PPARGC1A, PPARGC1B, PPM1A, PPM1D, PPP1R13B, PPP1R13L, PPP2CA, PPP2CB, PPP2R1A, PPP2R1B, PPP2R5C, PRDM1, PRDM7, PRDX1, PRDX2, PRDX5, PRELID1, PRELID3A, PRKAA1, PRKAA2, PRKAB1, PRKAB2, PRKACA, PRKAG1, PRKAG2, PRKAG3, PRKCB, PRKCQ, PRKRA, PRMT1, PRMT5, PRMT6, PRR5, PSMA1, PSMA2, PSMA3, PSMA4, PSMA5, PSMA6, PSMA7, PSMA8, PSMB1, PSMB10, PSMB11, PSMB2, PSMB3, PSMB4, PSMB5, PSMB6, PSMB7, PSMB8, PSMB9, PSMC1, PSMC2, PSMC3, PSMC4, PSMC5, PSMC6, PSMD1, PSMD10, PSMD11, PSMD12, PSMD13, PSMD14, PSMD2, PSMD3, PSMD4, PSMD5, PSMD6, PSMD7, PSMD8, PSMD9, PSME1, PSME2, PSME3, PSME4, PSMF1, PTEN, PTPN1, PTPN11, PTPN4, PVALB, RABGGTA, RABGGTB, RAD1, RAD17, RAD50, RAD51, RAD51D, RAD9A, RAD9B, RAE1, RAN, RANBP2, RARA, RARB, RARG, RB1, RBBP4, RBBP5, RBBP7, RBBP8, RBFOX1, RBL1, RBL2, RBM14, RBM8A, RBPJ, RBX1, RELA, RETN, RFC2, RFC3, RFC4, RFC5, RFFL, RGCC, RHEB, RHNO1, RICTOR, RING1, RMI1, RMI2, RNF111, RNF2, RNF34, RNGTT, RNMT, RNPS1, RORA, RORB, RORC, RPA1, RPA2, RPA3, RPAP2, RPRD1A, RPRD1B, RPRD2, RPS27A, RPTOR, RRAGA, RRAGB, RRAGC, RRAGD, RRM2, RRM2B, RRN3, RRP8, RSPO3, RTF1, RUNX1, RUNX2, RUNX3, RXRA, RXRB, RXRG, RYBP, SAP130, SAP18, SAP30, SAP30BP, SAP30L, SARNP, SATB2, SCMH1, SCO1, SCO2, SEC13, SEH1L, SEM1, SERPINB13, SERPINE1, SESN1, SESN2, SESN3, SETD1A, SETD1B, SETD9, SF3B1, SFN, SGK1, SIN3A, SIN3B, SIRT1, SIRT3, SKI, SKIC8, SKIL, SKP1, SKP2, SLBP, SLC2A3, SLC38A9, SLU7, SMAD1, SMAD2, SMAD3, SMAD4, SMAD6, SMAD7, SMARCA2, SMARCA4, SMARCA5, SMARCB1, SMARCC1, SMARCC2, SMARCD1, SMARCD2, SMARCD3, SMARCE1, SMURF1, SMURF2, SMYD2, SNAPC1, SNAPC2, SNAPC3, SNAPC4, SNAPC5, SNRPB, SNRPD3, SNRPE, SNRPF, SNRPG, SNW1, SOCS3, SOCS4, SOD2, SOX2, SOX9, SP1, SP7, SPI1, SPP1, SRC, SREBF1, SRRM1, SRRT, SRSF1, SRSF11, SRSF2, SRSF3, SRSF4, SRSF5, SRSF6, SRSF7, SRSF9, SSB, SSRP1, SST, SSU72, STAT1, STEAP3, STK11, STUB1, SUDS3, SUMO1, SUPT16H, SUPT4H1, SUPT5H, SUPT6H, SURF1, SUV39H1, SUZ12, SYMPK, TACO1, TAF1, TAF10, TAF11, TAF12, TAF13, TAF15, TAF1A, TAF1B, TAF1C, TAF1D, TAF1L, TAF2, TAF3, TAF4, TAF4B, TAF5, TAF6, TAF7, TAF7L, TAF8, TAF9, TAF9B, TAL1, TARBP2, TBL1X, TBL1XR1, TBP, TBX5, TCEA1, TCF12, TCF3, TCF7, TCF7L1, TCF7L2, TDG, TDRD1, TDRD12, TDRD6, TDRD9, TDRKH, TEAD1, TEAD2, TEAD3, TEAD4, TET1, TET2, TET3, TFAM, TFAP2A, TFAP2B, TFAP2C, TFAP2D, TFAP2E, TFB2M, TFDP1, TFDP2, TGFA, TGFB1, TGIF1, TGIF2, THBS1, THOC1, THOC2, THOC3, THOC5, THOC6, THOC7, THRA, THRB, TIGAR, TJP1, TMEM219, TNFRSF10A, TNFRSF10B, TNFRSF10C, TNFRSF10D, TNFRSF18, TNRC6A, TNRC6B, TNRC6C, TOP3A, TOPBP1, TP53, TP53AIP1, TP53BP2, TP53I3, TP53INP1, TP53RK, TP63, TP73, TPR, TPX2, TRIAP1, TRIM28, TRIM33, TRIM63, TRPC3, TSC1, TSC2, TSN, TSNAX, TTC5, TTF1, TWIST1, TWIST2, TXN, TXNIP, TXNRD1, U2AF1, U2AF1L4, U2AF2, UBA52, UBB, UBC, UBE2C, UBE2D1, UBE2D3, UBE2E1, UBE2I, UBE2S, UBTF, UCMA, UHRF1, UPF3B, USP2, USP7, USP9X, UXT, VDR, VEGFA, VENTX, WDR33, WDR5, WRN, WWOX, WWP1, WWTR1, XPO5, YAF2, YAP1, YEATS4, YES1, YWHAB, YWHAE, YWHAG, YWHAH, YWHAQ, YWHAZ, YY1, ZC3H11A, ZC3H8, ZFHX3, ZFP1, ZFP14, ZFP2, ZFP28, ZFP30, ZFP37, ZFP69, ZFP69B, ZFP90, ZFPM1, ZIK1, ZIM2, ZIM3, ZKSCAN1, ZKSCAN3, ZKSCAN4, ZKSCAN5, ZKSCAN7, ZKSCAN8, ZNF10, ZNF100, ZNF101, ZNF112, ZNF114, ZNF12, ZNF124, ZNF133, ZNF135, ZNF136, ZNF138, ZNF14, ZNF140, ZNF141, ZNF143, ZNF154, ZNF155, ZNF157, ZNF160, ZNF169, ZNF17, ZNF175, ZNF18, ZNF180, ZNF184, ZNF189, ZNF19, ZNF195, ZNF197, ZNF2, ZNF20, ZNF200, ZNF202, ZNF205, ZNF208, ZNF211, ZNF212, ZNF213, ZNF214, ZNF215, ZNF221, ZNF222, ZNF223, ZNF224, ZNF225, ZNF226, ZNF227, ZNF23, ZNF230, ZNF233, ZNF234, ZNF235, ZNF248, ZNF25, ZNF250, ZNF253, ZNF254, ZNF256, ZNF257, ZNF26, ZNF263, ZNF264, ZNF266, ZNF267, ZNF268, ZNF273, ZNF274, ZNF28, ZNF282, ZNF285, ZNF286A, ZNF287, ZNF3, ZNF30, ZNF300, ZNF302, ZNF304, ZNF311, ZNF317, ZNF320, ZNF324, ZNF324B, ZNF331, ZNF333, ZNF334, ZNF337, ZNF33A, ZNF33B, ZNF34, ZNF343, ZNF347, ZNF350, ZNF354A, ZNF354B, ZNF354C, ZNF37A, ZNF382, ZNF383, ZNF385A, ZNF394, ZNF398, ZNF41, ZNF415, ZNF416, ZNF417, ZNF418, ZNF419, ZNF420, ZNF425, ZNF426, ZNF429, ZNF43, ZNF430, ZNF431, ZNF432, ZNF433, ZNF436, ZNF439, ZNF440, ZNF441, ZNF442, ZNF443, ZNF445, ZNF446, ZNF45, ZNF454, ZNF460, ZNF461, ZNF468, ZNF470, ZNF471, ZNF473, ZNF479, ZNF480, ZNF483, ZNF484, ZNF485, ZNF486, ZNF490, ZNF492, ZNF493, ZNF496, ZNF500, ZNF506, ZNF510, ZNF514, ZNF517, ZNF519, ZNF521, ZNF528, ZNF529, ZNF530, ZNF540, ZNF543, ZNF544, ZNF546, ZNF547, ZNF548, ZNF549, ZNF550, ZNF551, ZNF552, ZNF554, ZNF555, ZNF556, ZNF557, ZNF558, ZNF559, ZNF560, ZNF561, ZNF562, ZNF563, ZNF564, ZNF565, ZNF566, ZNF567, ZNF568, ZNF569, ZNF570, ZNF571, ZNF573, ZNF577, ZNF582, ZNF583, ZNF584, ZNF585A, ZNF585B, ZNF586, ZNF587, ZNF589, ZNF595, ZNF596, ZNF597, ZNF599, ZNF600, ZNF605, ZNF606, ZNF607, ZNF610, ZNF611, ZNF613, ZNF614, ZNF615, ZNF616, ZNF619, ZNF620, ZNF621, ZNF624, ZNF625, ZNF626, ZNF627, ZNF641, ZNF649, ZNF655, ZNF658, ZNF660, ZNF662, ZNF664, ZNF665, ZNF667, ZNF668, ZNF669, ZNF670, ZNF671, ZNF675, ZNF676, ZNF677, ZNF678, ZNF679, ZNF680, ZNF681, ZNF682, ZNF684, ZNF688, ZNF689, ZNF691, ZNF692, ZNF696, ZNF697, ZNF699, ZNF70, ZNF700, ZNF701, ZNF703, ZNF704, ZNF705A, ZNF705D, ZNF705G, ZNF706, ZNF707, ZNF708, ZNF709, ZNF71, ZNF710, ZNF711, ZNF713, ZNF714, ZNF716, ZNF717, ZNF718, ZNF721, ZNF724, ZNF726, ZNF727, ZNF729, ZNF730, ZNF732, ZNF735, ZNF736, ZNF737, ZNF738, ZNF74, ZNF740, ZNF746, ZNF747, ZNF749, ZNF750, ZNF75A, ZNF75D, ZNF761, ZNF764, ZNF77, ZNF770, ZNF771, ZNF772, ZNF773, ZNF774, ZNF775, ZNF776, ZNF777, ZNF778, ZNF782, ZNF785, ZNF786, ZNF79, ZNF790, ZNF791, ZNF792, ZNF793, ZNF799, ZNF804B, ZNF839, ZNF860, ZNF875, ZNF92, ZNF99, ZSCAN25, ZSCAN32
